Source: Rummagene, which extracts columns of genes from supplementary tables. Genes are given as human symbols even where the study used another organism, and not in the table's order.

Genes (13): FPR1, IHH, KIF25, CLDN11, ODAD2, GBP1, BST1, RAMP1, ZNF692, PCDHB6, TPD52, TAC4, HSD11B2
Column: Table2.docx-0-Table_S2_Genes_used_for_establishment_of_signature_and_coefficient_values
Caption: Click here for additional data file

Paper: PMC9532009
